Gene lists read by software from the paper's tables and supplementary files (Rummagene). Names were converted to human gene symbols, whatever the organism studied; row order is not kept.

Genes (16): FPR1, NFKBID, CSNK1D, RILPL2, TAP1, IL1R2, AIF1, ATG2A, PLAUR, PDE4B, IDI1, RALB, IER3, IRF9, IRF1, NFKBIA
Column: EMS152526-supplement-Supplementary_Tables.xlsx-Table_S37-Unnamed_42
Caption: of PB or BM samples from control subjects and age-matched individuals undergoing G-CSF treatment (**Supplementary Tables 1-6**)

Genes (16): IL4R, PAG1, NAIP, SP100, PIK3AP1, CDC42EP3, NABP1, CD63, S100A12, LIMK2, CYSTM1, MAPK14, FAM133B, CD44, ZEB2, TSPO
Column: EMS152526-supplement-Supplementary_Tables.xlsx-Table_S37-Unnamed_43
Caption: of PB or BM samples from control subjects and age-matched individuals undergoing G-CSF treatment (**Supplementary Tables 1-6**)

Genes (6): FKBP5, IRAK3, SLCO3A1, TNFAIP3, NFKB2, PLCG2
Column: EMS152526-supplement-Supplementary_Tables.xlsx-Table_S37-Unnamed_44
Caption: of PB or BM samples from control subjects and age-matched individuals undergoing G-CSF treatment (**Supplementary Tables 1-6**)

Genes (18): APOL6, GBP2, PARP9, GBP5, IFIT3, DDX60L, CARD16, TRIM38, TNFSF13B, CLEC2B, GBP1, PSMB9, ISG20, TRIM22, STAT1, RNF213, TMSB10, PARP14
Column: EMS152526-supplement-Supplementary_Tables.xlsx-Table_S37-Unnamed_45
Caption: of PB or BM samples from control subjects and age-matched individuals undergoing G-CSF treatment (**Supplementary Tables 1-6**)

Genes (883): LSM7, HEBP2, SMARCA2, MOB1A, SRRM1, EIF1, NDUFB2, PRPF40A, TMPO, H2AZ2, DEFA1B, STT3B, NONO, ATP2A3, NKTR, ATP5F1A, CUTA, MT-ATP8, YWHAB, ERP29, OLFM4, RPL8, RPL34, IER2, HSP90AA1, ARLN, ABRACL, DEK, UQCR10, SLTM, HNRNPH1, SERBP1, EID1, NCF1, RPL24, RPS10, CTSG, WAC, XRCC6, DUSP1, CIRBP, TSC22D3, RPS27, HSP90B1, RNASE2, HDGF, NDUFS5, LTA4H, CEACAM8, PYCARD, XRN1, NSA2, DHRS7, CYBB, YWHAQ, SUB1, BPI, CHCHD2, GHITM, HIPK1, TPM3, H1-0, JAK3, PCBP1, UBC, S100A12, B4GALT5, HIF1A, GYG1, ACTR3, RPLP0, NDUFA1, ZCCHC8, FTL, CYRIB, UQCR11, SAT1, PSMA4, MORF4L1, SRGN, CALM3, ADISSP, PTP4A2, RPS29, CLINT1, DYNLL1, JUND, VAMP8, ATP5PO, BBLN, IRF2BP2, RPL12, LAMTOR1, RRAGD, SPN, ATP5F1D, PSMA7, CFLAR, ZC3H15, HNRNPA3, CTSC, SNRPD1, PRPF38B, ACTG1, BTG1, EEF1A1, TAGLN2, ATP6V0B, ARGLU1, SURF4, RAC1, DDX21, COX6A1, GUK1, SERPINB1, ASAH1, RAD21, EIF3H, BASP1, LST1, SEC61G, EIF3E, RBM3, HNRNPM, RPS27A, UQCRH, RAB32, RPS24, MT-CO2, COX7A2L, LAPTM5, WTAP, CLIC1, CSTA, TUBB, PPIG, PTBP3, ABHD5, MBNL1, CD302, NASP, AIF1, FUS, VMA21, ATP5PF, SF1, RPS6, COTL1, HBB, WDR83OS, UXT, PDE4D, HCST, TMSB10, SNX3, HNRNPL, MT-CO1, FYB1, CYP4F3, COX7C, FOSB, PHIP, TNFAIP8, LNPEP, GLRX, LYST, SERPINB6, CDC42, FBXO9, NDUFA3, RAN, RPL37A, NAP1L1, ROCK1, LYZ, CST7, RPL5, RETN, EFHD2, PLSCR1, MYO1F, TBL1XR1, HSPD1, TCN1, MS4A3, MSRB3, H2AZ1, PDIA6, HLA-B, RPL22, INHBA, ANAPC16, HLA-C, UBL5, DAZAP2, ZFAND5, KLF2, IRAK3, ARL8B, HSD17B12, C9orf78, COX17, C19orf53, CPNE3, ASH1L, DMXL2, RALBP1, RPS13, PGD, MT-ND1, CCND2, EIF5, MBOAT2, H4C3, PNN, RPS4X, GCA, PABPC1, BAZ1A, PRTN3, TRA2B, COMMD6, HSP90AB1, TOMM20, ENO1, SNRPB, ACTR2, RPL3, ZNF207, AP1S2, CALM1, RUNX1, RAB31, GAPDH, NDUFS6, IKZF1, VPS35, HMGB1, SRSF5, MYL12B, SUMO2, CSNK1A1, ARPC3, S100A4, GNAI3, SLC38A2, MRPL20, RASGRP2, SLC25A5, RPL36AL, GNAQ, ATP5MG, ACTB, PLP2, RPL6, RPS16, MTF2, ELOC, NCBP3, SSBP1, RNASEH2C, HLA-A, PTPRC, ATP5F1E, VPS29, S100A8, SSR1, CDV3, ANXA5, MTDH, PTMA, HP1BP3, EEF1D, UBL3, C11orf58, UQCRB, SRSF10, PAXBP1, RPL39, RPL10A, EPC1, CAT, SNU13, N4BP2L2, XBP1, RBM25, ZBTB7A, PDZD8, UBB, LCP1, COX5B, AGTRAP, FES, ANP32E, FXR1, CTSD, ZEB2, EIF4EBP2, ZRANB2, STMN1, LAMP2, ELANE, H1-2, PRKCB, TPI1, LCP2, PCBP2, AZU1, PSMA1, CXCR4, DDT, TTC14, PTK2B, LAMTOR4, B2M, TRIR, CCNL1, SFPQ, SLC36A4, RPS27L, VAMP2, CYBA, GNG5, MYCBP2, SMC4, RPL22L1, TPP1, RPL29, DNAJC3, GNB4, H1-4, VSTM1, RBIS, ANXA3, PRDM2, FUT4, RPL7, LNPK, CEP350, TMBIM6, UBE2L3, KIF5B, ST13, SLC20A1, CEACAM6, SKP1, TSPO, CYSTM1, PIP4P2, SCAND1, MT-ND5, SERF2, RHOG, AP3S1, FAM107B, PRP4K, ENSA, SET, ARL6IP4, RPS25, DEFA3, PGK1, RAB27A, MT-ND2, SRSF2, RPA3, NPM1, TBCA, UQCRFS1, MICOS10, MCL1, ARF6, RPL35A, ARHGDIA, MED13L, ORAI2, ACTN1, CDCA7L, CLK1, GSTO1, P4HB, TMSB4X, TPR, VIM, ATP5MJ, EMB, GNAI2, WSB1, SLC15A4, IDI1, EIF3A, RPL31, GTF3A, GSTP1, MYL6, FOS, NDUFB7, RBX1, NKG7, SSR3, RPS3A, LYPLA1, RPL35, LAIR1, RHOA, RPS20, SYNCRIP, PLCG2, PUM1, ALOX5AP, FCN1, SNRPF, TMEM123, U2SURP, EIF1AX, RTN4, POLE4, LRRC75A, NACA, NDUFA13, RPL32, TGOLN2, ZFP36L2, FAR1, HLA-E, HSPA5, MPO, RGCC, LBR, RAB11FIP1, TMEM160, PA2G4, RPL27A, ARPC5, RPS19, SNRPD2, DDX6, OST4, ARPC2, S100A11, SSR4, RPL18, EIF3L, PLAC8, TMEM87A, LSM5, BCAP31, TOPBP1, MACROH2A1, ANXA1, EIF2S2, SF3B5, GYPC, SERP1, HNRNPA2B1, RPL36A, TMEM59, CAP1, SEC63, COX8A, RPN1, PCMT1, CD82, POMP, GSN, GPX4, RPL36, TTC3, RPS3, RPL28, RPS9, H3-3B, STMP1, RALGAPA2, NDUFB1, PPP1CA, CNPY3, SPCS1, ARG1, SLC44A1, RIF1, YWHAH, NCF4, DNM1L, COX7A2, RPS17, NSUN5, HBA2, LENG8, ATP5PB, NDUFB9, RAC2, YBX1, UGCG, CSF3R, RPS8, NPC2, NAA38, GGNBP2, SELENOS, MRPL52, GRK2, NDUFB10, RPS5, PNISR, GNAS, MGAT4A, ATP6V0E1, ROMO1, BRK1, RPL26, MGST1, MT-ND4, ASPH, SRSF3, SUCO, APP, MT-ATP6, DHFR, CDC50A, BRCA2, CHD2, CCND3, RBM8A, CMTM6, SUZ12, ARPC4, EIF3K, SEC62, TXNIP, MRPL51, ATP5MC1, RPL7A, POLR2L, SEC11A, CANX, RACK1, ARMH1, RNPS1, RPL21, TNRC6B, PFDN5, MZT2A, PPIA, PSME1, ABCA13, CYCS, ATP8B4, DUT, HNRNPU, TACSTD2, ATP8A1, RBM17, PLEK, PJA2, SNRPD3, RSRC2, SERTAD2, DDX17, EDF1, TXN, ARHGDIB, EIF4B, YY1, PET100, MARCKS, TM9SF2, COX6B1, NUDT1, JPT1, KHDRBS1, SEC61B, RPL37, RPL17, H1-3, TCEA1, NICOL1, EEF1B2, ACTN4, TMEM183A, ANAPC11, RBM39, CAPZA1, ATOX1, SLPI, MT-CYB, GMFG, DEFA1, OAZ1, PPP2R5C, APPL1, RPL19, ENTPD1, COX4I1, SRSF7, MT-CO3, NDUFB11, PGAM1, C6orf62, HNRNPH3, TYMS, H2AC20, RPL14, HNRNPR, ATP5MC3, OCIAD1, RPL30, PRDX5, RPS14, CITED2, MAPK14, TRA2A, LAMP1, UBE2D3, XRN2, RPL23, CD63, TMBIM4, FKBP1A, TRAPPC1, UGP2, GPI, ELOB, MZT2B, ATP5IF1, CTNNB1, THOC7, PLEKHA2, RPLP1, SYK, MAP3K8, TKT, CCNI, PRKDC, KLF6, COPE, NUCB2, RPL13A, BEX1, RPS12, ATP5PD, NTNG2, JDP2, SRP72, SLC40A1, CLEC12A, FNDC3B, NAMPT, KLF7, RPS18, COXFA4, H1-10, ANP32B, RPL41, S100A6, GNB1, RPL11, S100P, RPS15A, PRRC2C, RRM2, PPP1R18, RPSA, RSRP1, TYROBP, SH3KBP1, RAB13, FTH1, RGL4, MTPN, SORL1, ZNHIT1, SERPINB10, HNRNPAB, RNASE3, SF3B1, SREK1, PCLAF, PGLYRP1, SCAF11, EIF4G2, HMGN1, RFLNB, HNRNPD, PCNA, CSDE1, PTBP1, MIS18BP1, LDHA, SRSF9, PRR13, CAMP, LUC7L3, SRP14, CD59, SRRM2, STOM, FCER1G, HMGN2, CXCL8, SEM1, LTF, AAK1, LITAF, UBE2I, FXYD5, MYL12A, TIAL1, TOMM7, LRRFIP1, COX7B, MT-ND4L, CNOT1, ATP5ME, CBX3, EEF2, SH3BGRL, HNRNPA1, GADD45A, RPL13, ACAP2, BNIP2, SRSF11, ATP6V1G1, PSMB7, SPCS3, CAPZB, TPT1, PKM, SH3BGRL3, TMEM258, RAP1B, ATF4, CSNK2B, TRAM1, RPL4, TUBA1B, CFL1, SUMO3, ENY2, NUCLEOLIN, DUSP6, SPTBN1, PAPOLA, NDUFB8, DEFA4, CCDC88B, TOR1AIP1, ARL6IP5, MT-ND3, ARID1B, PABPC4, NDUFC2, MAVS, NDUFA2, SLC75A1, CD164, BZW1, RPS28, SKAP2, STXBP5, MIER1, CD24, RPS23, DDX3X, RPL9, ELF1, JTB, TENT5A, COPS9, PARK7, PAG1, CAST, PTPN7, LCN2, HNRNPF, IQGAP1, FOLR3, RSBN1, SON, RPS15, ADSS2, SRSF4, PPIB, PFN1, CALM2, MKI67, RBM5, RPL15, ATP5MF, ARPC1B, COX5A, PRAM1, RIOK3, CDA, PSMB2, GRB2, ATP5MC2, RTN3, HINT1, RBPJ, RPS11, RPL10, SLC25A3, YWHAZ, RPS7, SNRPG, S100A9, TLE4, CD47, PSMB3, VAT1, RPS2, TESC, OTULINL, ANXA6, COX6C, FAU, AP2S1, SCP2, LPCAT2, RPS21, SRP9, CCDC85B, ATP5MK, NUCKS1, H3-3A, CSGALNACT2, CELF2, UBA52, TMED2, GDI2, HNRNPC, CORO1A, RPL38, IVNS1ABP, ATP6AP2, RPS26, ANKRD12, RPL23A, AIG1, VRK1, DDX5, RBMX, RPL18A, STXBP2, RPL27, XRCC5, RPN2, HMGB2, HNRNPDL, FLNA, UQCRQ, NEDD8, RPLP2, SNRPE, ANXA11, NDUFA11, IRS2, SVIP, PSMD7, BCLAF1, CIB1, EDEM1, ITM2B, ANKRD28, GRN, UBE2J1, TMA7, EDEM3, USP1, TALDO1, RBBP4, TAX1BP1, FAM120A, M6PR, HNRNPK, LPGAT1, RBBP7, BLOC1S1, PDIA3, MNDA, BTF3
Column: EMS152526-supplement-Supplementary_Tables.xlsx-Table_S39-Unnamed_8
Caption: of PB or BM samples from control subjects and age-matched individuals undergoing G-CSF treatment (**Supplementary Tables 1-6**)

Genes (795): HLA-E, RBPJ, WDR1, MZT2B, HIF1A, EIF1, HLA-B, PABPC1, LTF, ELOVL5, POMP, RPS25, RSBN1, WNK1, SF1, IFT20, RPS29, SERF2, HNRNPH1, S100A8, CD44, TM9SF2, GRK2, POLR2L, CTSS, ZYX, PCBP1, FAM217B, PAPOLA, GNAI2, SYNE1, YY1, SERP1, RPL31, UGCG, CEACAM1, RPL14, RHOG, VAMP2, TRIB1, ATP6V0E1, RPS17, DUSP1, VASP, STAT3, NDUFA3, RHOA, DEFA3, MAPK1, IKZF1, RPLP0, MT-CO2, RPL41, ATP6V0D1, CSTA, TLE4, RPL4, FCER1G, S100A9, MAPK14, MYL12A, PRPF38B, ROCK1, CXCR4, TRIR, UQCRB, PGD, MTDH, IVNS1ABP, RPS16, RAC2, EIF1AX, PNN, IDI1, DDX6, FOS, RGCC, SLC16A3, MOB1A, COX17, COX6B1, GUK1, PRAM1, SERINC3, LAMP2, ADGRG3, APMAP, TALDO1, SLC25A3, HCST, HCLS1, COX7A2, GNAQ, RSRP1, GMFG, RPS21, MYO1F, CDKN2D, AP2S1, BNIP2, ATP5MG, LST1, SFXN1, H2AZ2, RFLNB, CKLF, LCP1, JDP2, TSPAN2, ATP5PD, PKM, CYSTM1, EIF1B, RPL21, GAPDH, RPL35, PTX3, FAU, BNIP3L, ASPH, ARRB2, CEACAM21, RBM5, VIM, DDX3X, ALOX5AP, RPL10, PRKAR1A, CMTM6, RPLP2, SORL1, PLEKHA2, NIN, PSME1, ZFP36L2, MT-ND2, RPS19, ENO1, EEF1D, CDA, DDX17, NTNG2, NDUFA1, PYCARD, HNRNPA2B1, RPS4X, RPS26, PPM1B, CALM2, COXFA4, MPC2, VAMP8, MARCKS, EIF3L, GTF2I, TMBIM6, CCDC125, OLFM4, SLPI, CLINT1, PRR13, RPS3A, EMP3, PDXK, SPTLC2, SEC62, S100P, COX6C, RPL19, GNAS, CERT1, CD24, MNDA, RPS15, ELOB, TSC22D3, ORAI2, TMA7, HIPK1, ARPC1B, TUBA1A, TRAPPC1, HNRNPDL, RPL3, HNRNPK, PNISR, NICOL1, PET100, RPL13, SCPEP1, TMSB4X, MT-CYB, ARHGDIA, LAMP1, TMSB10, MXD1, RPL18A, MEGF9, CLEC4E, CIRBP, PGLYRP1, RETN, FCN1, RGS19, CAPZA2, CD302, NCF4, C3AR1, RBMS1, ACTN1, RAP1B, KLF2, UBL5, RTN3, TPM3, PAG1, RPL32, NOP10, ATP5MC2, MED13L, HNRNPA1, NCF1, HBB, PADI4, TMBIM4, LTA4H, CD177, PAK2, C1orf162, CKAP4, STXBP2, SRRM1, IER2, RPL27A, VSTM1, NCF2, MT-ND5, PPP1CA, PHF20L1, FES, HNRNPU, PPP2R5A, YWHAB, HNRNPA3, TOMM7, PSMB3, MT-ATP8, MSN, PFDN5, RAC1, TGOLN2, LYPLA1, S100A12, TKT, MICOS10, LBR, CPNE3, KLF7, TSPO, RPL35A, ITGAM, RPLP1, STMP1, LGALS3, PTK2B, VSIR, TESC, MAP2K3, C6orf62, OAZ1, PPP3CA, RPL30, FYB1, MAP1LC3B, LPCAT2, SCP2, H2AZ1, ARPC5, AIF1, PCBP2, YBX1, ACAP2, VCL, COX7B, ARLN, SYF2, PGK1, ANAPC16, ROMO1, H3-3B, DAZAP2, WTAP, STOM, NACA, CELF2, SERPINB1, ANXA6, CFLAR, CSF3R, UBA52, RPS11, UQCRH, RPS6, HP1BP3, CAT, SORT1, LSP1, ATP11B, EEF1A1, ANP32B, CMIP, EEF1B2, GCA, ATP5ME, CLEC12A, S100A11, RPS5, TXN, NSUN5, IQGAP1, RPL39, TMOD3, OGFRL1, MMP8, EFHD2, GNG5, RPS14, SEC63, BAZ1A, RPL36A, SLC38A2, ANXA1, OSTF1, RPS20, EIF5, RACK1, MIER1, GLRX, PNRC1, EVI2B, FOLR3, RAB11FIP1, TXNIP, BPI, ATOX1, SDCBP, GGNBP2, CLIC1, MT-ND1, ATP6V1G1, NDUFB9, RPL12, CYBA, AGFG1, TBCA, CTSD, PFN1, HSP90AA1, RPL8, CYP4F3, MYL6, ACTR2, IRS2, SPI1, CNN2, FOSB, MT-ND4L, COX7C, PPP2R5C, CDV3, HSD17B12, CCPG1, ATP5MK, SNX3, MAP3K8, ATP6V0B, RAE1, SEC61G, SON, ATP5IF1, NDUFA13, BIN2, PDZD8, CCDC85B, COX7A2L, ACTB, SLC2A3, RPS7, CHIT1, ASAH1, C11orf58, ITM2B, G6PD, RAB31, SF3B1, RPS24, TYROBP, PLBD1, HERPUD1, H1-4, HINT1, RPL26, PYGL, NKG7, GNB1, RPL7A, MT-CO1, KLF6, ATP5F1D, FTL, RPL22, PLCG2, H4C3, MRPL51, TPT1, CAPZA1, UBE2D3, RNF145, TAF7, MYH9, HSBP1, AGTRAP, MT-ND3, COX6A1, PTPN6, ANXA11, METTL9, LAMTOR5, CD63, CD55, RPSA, LYZ, LCN2, PLP2, SRGN, ATF7IP, ACTR3, HNRNPL, PRKCB, TPP1, ADSS2, CLEC4D, CHCHD2, STK17B, RPL18, STK4, LDHA, ANP32A, ARHGDIB, ARFGEF1, TRA2B, FKBP1A, BTG1, TPI1, ATP2A3, H3-3A, EIF3K, CAMP, BST1, FTH1, CFP, ORM1, COX8A, CCNL1, BCL2A1, WDR83OS, RPL7, RIOK3, CHMP3, NDUFB7, RPS27L, HMGN1, ACTG1, PLSCR1, ATP8B4, DHRS7, CCNI, EDF1, ZFAND5, RAB10, BLOC1S1, SERPINB10, PSTPIP2, OST4, FAR2, HMGB1, PPP1R18, FLOT2, DUSP6, APAF1, PSMA7, C9orf78, KBTBD6, TLN1, ATP6AP2, TUBA4A, ATF4, EIF4G2, RPS2, RPL23A, SH3KBP1, GABARAPL2, ENTPD1, CLC, ARPC2, COMMD6, RGL4, ITGB2, EDEM3, TPM1, SAMSN1, ICAM3, CORO1A, SRP14, PCMT1, MT-ND4, NDUFS5, ATP5MJ, RPS13, LAMTOR4, ERP29, QSOX1, SYNE2, SRSF2, ZNF394, RPL28, ERO1A, MCEMP1, FUS, PSMD7, BRI3, ADISSP, PTPRE, SPG21, EIF4EBP2, ENPP4, CHMP2A, RPL34, GNB2, EP300, GRINA, SEC61B, SKP1, CYRIB, DDX5, CD46, LRRFIP1, LITAF, RPS28, CALM1, BCLAF1, SUB1, RPS12, MTPN, ABHD5, P2RY13, CCND3, SLTM, RTN4, N4BP2L2, AZIN1, GDI2, NDUFB11, NDUFB1, SKAP2, YME1L1, ARPC3, SH3BGRL3, RPL37A, EML4, PTPRC, UQCR10, BASP1, SOS2, RPS15A, RAB27A, DDT, STK17A, ADD3, TMEM258, FAM107B, JUND, CEACAM8, ARG1, WAC, TRA2A, RBM39, CPEB4, COTL1, B4GALT5, PHACTR2, MYADM, SCAND1, AP3S1, UBC, CD164, CAPZB, RPL27, TMEM123, TNRC6B, LCOR, KLF13, ALDH3B1, RPL17, TGFB1, RPS8, RPL29, HNRNPD, BRK1, EEF2, SRSF3, YWHAZ, GPI, ALOX5, RPL6, PTP4A2, ANXA3, ANXA5, HMGN2, FBXL5, IFITM2, VPS28, IL17RA, B2M, RPS27, PSAP, CAST, MSRB1, EIF4B, NDUFA11, PFKFB2, AP1S2, RPL36AL, ARPC4, GABARAP, SVIP, RPS10, CHI3L1, GRB2, ENY2, CDC42SE2, RPL11, SRRM2, RBM3, CSDE1, MCL1, CCNDBP1, LPGAT1, RPL38, PTPRJ, RAB21, PPP1R15A, CD47, FLNA, RPL36, HNRNPC, OLR1, COPS9, ARL6IP4, SRSF9, CAP1, SUMO2, GLIPR2, PRRC2C, COX4I1, RPS23, PTBP3, MORF4L1, ACTN4, GADD45A, SH3BGRL, SNX10, RSL24D1, RPL24, IRF2BP2, PPIA, SLC25A24, BLTP1, JAK1, RPL23, SERPINA1, RPL15, UBB, LAPTM5, PTMA, S100A4, PGAM1, MS4A3, SSR4, PJA2, SLA, RPL10A, RPL13A, CAPG, SCAF11, MBNL1, HSPA1A, BZW1, UGP2, RPS18, ZNF207, CHD2, H1-10, XRCC5, ABCA13, CLK1, WSB1, VAPA, COX5B, CYBB, SRSF5, TNFAIP8, RCOR1, BBLN, CRISP3, SEC11A, PRDX5, RBM8A, BTF3, VPS35, TCN1, GYG1, TFF3, YWHAH, NAMPT, AGTPBP1, MACROH2A1, CD37, MT-CO3, MGAT4A, RBM25, RPS3, SFPQ, FGR, MT-ATP6, KIF5B, CDC42, SPN, SQOR, PGLS, RPS27A, HMGB2, ATP5MF, DBNL, RPS9, RNF149, EMB, AZI2, RBX1, FBXO9, CSGALNACT2, CFL1, WASF2, RPL5, IRAK3, PRMT2, BOD1L1, MYL12B, LIMS1, LAMTOR1, S100A6, KIF1B, MMP9, LASP1, HEBP2, HLA-C, INHBA, CBX3, REEP5, SAT1, YPEL5, ARL6IP5, HLA-A, PPP1R12A, HP, TAX1BP1, BAZ2B, ANXA4, GSN, RPL37, UQCR11, GRN, PLAC8, PIP4P2, NEDD8, IL2RG, CEP350, EIF3E, RPL9, ZBTB7A, KBTBD7, ATP5F1E, RSRC2, CNPY3, GPSM3
Column: EMS152526-supplement-Supplementary_Tables.xlsx-Table_S39-Unnamed_16; EMS152526-supplement-Supplementary_Tables.xlsx-Table_S39-Unnamed_24
Caption: of PB or BM samples from control subjects and age-matched individuals undergoing G-CSF treatment (**Supplementary Tables 1-6**)

Genes (908): CMTM6, HNRNPU, ZDHHC18, ABHD5, SERF2, SH3GLB1, CHMP2A, RPS26, RPL41, TNFSF10, RIOK3, HLA-F, SLCO3A1, BNIP2, TMX4, CST3, SON, STAT3, RSRP1, CXCR4, RFLNB, SEC14L1, PRRC2C, ATP6V1G1, MBP, WSB1, FNIP1, GRN, PYCARD, TXN, AFF4, PLSCR1, IFIT3, CFD, ASAH1, RPLP1, SRGN, LCP1, MT-ND4, PGK1, DDIT3, KLF6, SYNE1, UQCRB, SH3BGRL3, NADK, RICTOR, HERPUD1, RALBP1, IRF2BP2, EPSTI1, PRDX5, NDUFB1, MMP25, ISG15, CXCL16, C6orf62, EGR3, MYADM, CHMP2B, USP10, H2AZ1, FAM120A, MACROH2A1, JAML, SAMD9L, EIF4G2, HSP90AA1, ARPC2, LCP2, SUB1, PLCG2, CPD, ITGAX, SELENOT, IL17RA, ZNF281, RAB31, PSMB3, PNPLA8, MX2, SEC62, PPP1R12A, DYSF, ZMAT2, MMP9, LAMP2, MYO1F, TRIM22, CR1, RPS27, HCST, S100A11, SELENOK, NAIP, SNX10, ABTB1, MME, TAF7, ACSL1, PNRC1, APOBR, CSF2RB, LAMTOR5, EMB, CNN2, CREBRF, ARPC4, ICAM1, RBMS1, HLA-A, PRKCB, TUT7, IFITM3, VSIR, TPM4, ATP2A3, TMEM59, GBP2, SLC16A3, CKAP4, SMCHD1, PADI4, RIT1, SAT1, PER1, CCDC71L, EHBP1L1, TALDO1, EIF5, CD37, RPL28, RASSF5, MEGF9, RABAC1, GNAS, PCBP1, PRKAR1A, RPL27A, XPO6, TUBA4A, CYBA, EVI2B, HEBP2, SKAP2, TYMP, RPS16, CASP4, UBALD2, CSNK1A1, VNN2, APBB1IP, FTH1, IRS2, USP15, DNAJB6, FAU, LMNB1, KMT2C, CMTM2, NABP1, YME1L1, SP100, SLC6A6, WAC, MT-CO2, UBN1, CAPZB, VAMP2, TMEM154, JAK1, NMI, NIBAN1, FCGR2A, JMJD6, NUMB, PPP3CA, CALM3, PARP9, AKAP13, JUN, NBN, ARHGDIA, FPR2, S100A9, UBB, SERP1, SLC12A6, CLEC2B, SSH2, VPS4B, KCNJ15, COX5B, SQSTM1, UBE2L6, ARPC3, RESF1, DDX5, TLR1, TET2, FMNL1, ENTPD1, QKI, CD55, LILRA5, CLEC7A, GNAQ, RGS2, POMP, ADAM8, ZFP36L2, LIMD2, LY96, SLA, CD177, BASP1, SF3B1, ADGRG3, RAC1, S100A6, TMBIM6, RPL39, CLIC1, TOB1, DRAP1, BCL2A1, JMJD1C, GLIPR1, FOSB, TMEM50A, IQGAP1, RGS19, PROK2, RGS18, NFKBIA, LBR, GYG1, YPEL3, CIRSR, NRDC, TMA7, MAP3K2, ATP5MJ, LYST, ANKRD13A, C16orf54, FOXO3, YWHAB, AGTPBP1, FKBP8, ALOX5, GLUL, TMBIM4, IDS, BCL6, SUMO2, CREB5, MOB1A, CPEB4, MSL1, RAB5IF, SELPLG, IFNGR2, GAPDH, PRR13, H3-3B, FRAT2, TGFB1, PILRA, FOSL2, TMEM91, ALPL, CSTA, TNFRSF1B, ETF1, MSL3, ELF1, LRRFIP1, NFIL3, RNF24, PLAC8, S100P, LILRA2, IFNGR1, STX3, SHKBP1, LSP1, RPL36AL, TSC22D3, TAX1BP1, FBXL5, PAPOLA, FGR, PCBP2, EIF1, RAB27A, PTPN12, PAK1, RASSF3, YPEL5, PPP4R2, CHURC1, APOL6, HSBP1, RPL10, ACTN1, RAP1B, MT-ND5, PTAFR, ANKRD12, SNX3, RPL9, BIN2, KMT2E, IL2RG, CTSS, MYH9, HSD17B11, RILPL2, RARA, RPL32, ANXA1, FNDC3B, SARAF, GBP1, RAC2, CTBS, ANXA3, HMGB1, SEC61B, XAF1, HLA-E, STAT5B, RNF149, TAGAP, DDX17, UPP1, CKLF, FFAR2, CHMP5, TSPO, RPL23, NFE2L2, ZBED11, COTL1, NOP10, RPS12, PREX1, NFE2, DAPP1, HNRNPK, HCLS1, ARLN, RPL21, EGLN1, ECE1, RNF13, UBE2D1, TREM1, RAB8B, ACTB, TGOLN2, PPP1CB, RPL35A, IL1R2, RPS18, RPL30, MYD88, TLE4, LRRK2, TAGLN2, ARID4B, GNAI3, CALM1, ARPC5, SIRPB1, PTP4A2, ITGAM, BACH1, RPL19, RAD21, MYL12B, SRP14, CNBP, PTGS2, CDV3, PTPN6, BTG2, ERGIC1, IFNAR1, ETS2, SLC2A3, AGTRAP, RAB11FIP1, RPL11, PFN1, RBPJ, CPPED1, CNPY3, PSMB9, BLOC1S6, FKBP5, COMMD6, G0S2, DUSP1, IGF2R, SRRM2, CLEC4D, PSMB8, COX6B1, PPP2R5C, S100A12, CASP1, TAP1, ADM, NDUFB6, PKN2, HLA-B, NPC2, FERMT3, SUPT4H1, AKIRIN2, CTSD, RHOB, PGS1, PAG1, YWHAZ, TXNIP, ISG20, HNRNPC, MT-ND2, KPNB1, CALM2, BID, MCTP2, COX7B, RPS8, ACSL4, TRAPPC1, LRP10, H3-3A, PSMA7, ADAR, GNG2, GUK1, CFLAR, ARPC1B, IFITM2, HNRNPA3, SPAG9, SECTM1, FCGR1A, OSTF1, MGAM, NCF1, FLOT2, NBEAL2, MX1, COX8A, UQCR11, MAP1LC3B, ATP6V0E1, CELF2, SHOC2, ARHGAP30, GABARAPL1, PICALM, SAMD9, TAF10, MBOAT7, RPS28, ITGB2, MSN, FYB1, CDA, N4BP2L2, EIF4E3, IRF1, TYROBP, GPSM3, PPP1R15A, TNFSF13B, RPS3, STK4, RTF1, NQO2, RAB5C, MCL1, SNX6, ARF1, UBL5, PLXNC1, MAPK14, LPCAT2, LIMK2, SELL, RGL4, H2AC6, CARD16, CCNI, NAMPT, CYP4F3, SPI1, CAP1, SLC11A1, JDP2, STEAP4, IFIT2, LTB, NFKBIZ, CDC42, RAB32, IFI6, DEFA3, LST1, CHCHD2, CD46, RBP7, GNB2, GMFG, NEDD8, PSME2, MOB3A, BTG1, IVNS1ABP, RPS15, ARGLU1, ZNF394, PTPRC, IGSF6, MTPN, IDI1, TMSB10, SF1, LASP1, RPL29, ANXA11, FAM107B, IL1RN, EFHD2, EEF1A1, NINJ1, DOCK8, PELI1, CSF3R, OGA, RPS29, TIMP1, TNFAIP3, TLR2, COX6A1, GNG5, PDE4B, RNF213, PTBP3, RPL27, BCLAF1, RPS2, DHRS7, NCF2, SERINC1, SMAP2, C1orf162, APLP2, LILRB3, TRA2B, SHISA5, PGLYRP1, MT-ND3, ATP5MG, COX4I1, RPS27A, RPL37, SERPINA1, KLF2, EP300, CXCL1, DNTTIP2, CLEC4E, CORO1A, ERBIN, IER2, CMIP, ZNF106, DDX3X, UBC, RPL13A, ACTG1, PAK2, MT2A, ARRB2, JAK3, NCOA4, FKBP1A, IFITM1, PHF20L1, PTP4A1, METTL9, BOD1L1, RBM47, GPCPD1, CXCR2, CCPG1, MIER1, RTN3, MT-CO1, HLA-C, IRF2, S100A4, PCNX1, RPS15A, PLAUR, MT-CYB, PRELID1, GABARAP, AIF1, FCGR3A, BST1, PTPRE, KDM6B, RPLP2, GRB2, MED13L, TLN1, SERPINB1, LAPTM5, CSTB, GLIPR2, COX7A2, SCAF11, PABPC1, TPT1, TRIM25, CSRNP1, JPT1, CCNDBP1, CAPZA2, RPS25, HMGB2, IL4R, GLT1D1, PSME1, TKT, DAZAP2, RBM39, RPS6, PLBD1, FGL2, FAM133B, NCF4, CHD1, VIM, MARCKS, FOS, BAZ2B, ATP6V0B, ATP5F1E, BRI3, H2BC21, CAPZA1, ARL6IP5, RNF130, B2M, SYNE2, HIF1A, TIMP2, WAS, PFKFB3, ICAM3, EPB41, SKP1, ATG16L2, ASAP1, NDUFA1, RNF10, CD53, IRAK3, CYTIP, PPP1R18, KIF1B, RB1CC1, PIK3AP1, ACTR3, CXCL8, CAST, MT-CO3, CDC42SE1, RAB1A, IFRD1, ELOB, JUND, ANP32A, PSAP, ARHGAP9, EIF2AK2, RAB10, MYL12A, ATP6V0D1, TLE3, ACTR2, WDR26, RPL14, ARHGDIB, DEK, EEF1D, UBE2R2, TPM3, USP3, PSTPIP2, PNISR, ATP2B1, RPL34, EGR1, BLOC1S1, CDC42EP3, QPCT, RAB2A, VMP1, RTF2, OST4, GCA, STX11, ANXA5, KLF3, OGFRL1, KLF4, VASP, CYRIB, APOBEC3A, MT-ND1, TAPBP, CEBPD, PPP1R10, COQ7, MBNL1, P2RY13, GK, CFL1, RPS3A, RHOG, GADD45B, FCN1, CYB5R4, PHACTR1, MIDN, ZFP36, C5AR1, LAT2, RTN4, SYF2, ITM2B, TRIB1, CSGALNACT2, SOS2, BZW1, SP110, PARP14, LITAF, STK17B, TUBA1A, TLR4, UBA52, NRBF2, S100A8, PLEK, PLK3, DDX60L, ATG2A, STXBP2, NIN, DOCK5, IER3, HNRNPA2B1, RPL38, FLOT1, CST7, ACAP2, TNFRSF10C, RIPOR2, MORF4L1, PFDN5, SNRK, FCGR3B, DNAJA1, ZC3HAV1, LYN, AQP9, FPR1, ZFP36L1, CXCR1, ROCK1, HBB, WIPF1, RPS19, PTEN, ARHGEF40, PYGL, OSBPL8, ARG1, RSAD2, BAZ1A, HCAR3, CEBPB, LAMTOR4, CDK5RAP2, STAT1, LY6E, RPS7, MT-ATP6, ARHGAP26, CYTH4, HYCC2, UBE2D3, SOD2, PHF21A, ZYX, NCOA1, HRH2, CD63, RSRC2, NUP214, R3HDM4, MNDA, OAZ1, RPS14, HCK, CCNL1, ADD3, RAB7A, TMEM123, EVI2A, SDCBP, ATG3, CYSTM1, RPS11, RPS13, NDUFB3, HAPSTR1, RASSF2, SRPK1, ORAI2, PLP2, N4BP1, SAMSN1, CD14, GTF2I, PHC2, IFI16, TNFAIP2, FCGRT, CDKN2D, RPS9, GRINA, EMP3, MT-ND4L, THEMIS2, ALOX5AP, CD164, PGD, CHD4, SRSF5, SERINC3, SLC25A37, DENND3, RPS24, MXD1, PAIP2, GLRX, RNASET2, SF3B6, PJA2, FTL, VAPA, MAP4K4, CD93, AP5B1, MAP2K3, JUNB, RALB, LYZ, RPL13, LRG1, RAP1A, MCEMP1, GABARAPL2, GNAI2, BNIP3L, ADGRE5, MSRB1, MYL6, TMSB4X, MAPK1, B3GNT5, SAP18, TNRC6B, NACA, LPGAT1, FCER1G, RHOA, CWC25, UBE2B, SORL1, SH3KBP1, UBE2J1, ADGRE2, GSTK1, CD44, GBP5
Column: EMS152526-supplement-Supplementary_Tables.xlsx-Table_S39-Unnamed_32
Caption: of PB or BM samples from control subjects and age-matched individuals undergoing G-CSF treatment (**Supplementary Tables 1-6**)

Genes (937): RPS2, HNRNPC, ERBIN, LAT2, DNTTIP2, NDUFB6, DUSP1, XPO6, MBOAT7, H3-3B, FAM8A1, ATP5MJ, CARD16, BASP1, CD53, COX8A, MAP3K2, CXCL16, AGTRAP, DDIT3, SIRPA, ROCK1, IL1RAP, KCNJ15, CXCL1, CYB5R4, ELF2, RIPOR2, CARD8, ASAP1, SLPI, TLR4, MLF2, TNFRSF10C, PSME1, YME1L1, BRD4, YWHAZ, MCTP2, NACA, ARPC4, TAX1BP1, SH3BGRL3, NBN, GLUL, NEDD8, CPPED1, ZFP36L1, WBP2, MAP2K3, SEC14L1, SNX10, SLC12A6, USP3, CDA, ITM2B, RPLP2, N4BP2L2, CSTB, TNFAIP2, LY6E, TLR1, CYTH4, CD44, PTPRJ, RESF1, EEF1D, UBALD2, PELI1, PAK1, HSP90AA1, HNRNPU, PRPF38B, PLAUR, IFITM1, APOL6, CPD, TET2, SRSF3, NOP10, RGL4, ELOB, HCAR3, GBP2, BLOC1S6, BID, HLA-C, R3HDM4, RTF2, GABARAPL2, IRS2, TRIB1, HNRNPA2B1, PFDN5, IFIT3, GK, SNX6, ARRB2, IFNGR1, GBP4, FKBP1A, DNAJA1, EFHD2, ADAR, ACTG1, XAF1, NABP1, SAMD9, VNN2, PIK3AP1, CSF2RB, SAMSN1, AP5B1, MBP, IVNS1ABP, ZEB2, BACH1, LSP1, S100A9, RPS28, SLC25A37, MBNL1, S100A4, TAF7, TRA2B, TLR2, NCOA4, S100P, RPS9, PTPN6, CHD2, ZFP36, DYSF, KLF2, SELL, CWC25, BEST1, TAGAP, TMSB4X, RILPL2, KLF4, RYBP, RHOA, RPL32, IFI6, BAZ1A, DRAP1, BNIP2, PLK3, NDUFA1, STXBP2, CFL1, CSNK1A1, HCAR2, RNMT, RAB7A, TLN1, STAT5B, SLC6A6, DNAJB6, SH3KBP1, PYGL, ATG3, RAP1A, AGO4, ICAM3, UBE2D2, GUK1, CD300A, PPP1R15A, B2M, ARF1, RPS15, TAPBP, LIMD2, ACAP2, ZC3HAV1, LITAF, PHIP, RPL9, EGLN1, SERPINA1, CDC42SE1, PAIP2, GABARAPL1, MEFV, NIN, BTG2, EGR1, OGA, RPS14, NCF2, GRINA, RPL11, PCF11, SRSF2, CALM1, CLK1, DENND3, ANXA11, CCPG1, ANKRD44, MOB3A, USP15, PPP1R18, DYNC1LI1, FCGR1A, LY96, LRG1, IFI16, ZNF394, TRIM25, MED13L, CSK, CAPZB, SYF2, PHC2, PTBP3, XRCC5, TSC22D3, KPNB1, IDS, MGAM, RGS2, RPS12, CFD, PPP1R2, TAF10, NADK, PDE4B, RPL27A, UBE2M, XRN2, FYB1, CLEC4E, FOXO3, RBPJ, BLOC1S1, LRRFIP1, CAP1, TPM3, CALM2, G0S2, ADGRE5, SAMD9L, FAU, RPL28, CD37, PLSCR1, ACTR2, MT-ATP6, CDKN2D, PSMB3, RAC2, ARHGDIA, CXCR4, HSPA6, RBM47, ADM, RNASET2, KMT2C, GNAQ, FUS, IFNGR2, WIPF1, YWHAB, EGR3, IRF2, NFKBIZ, IDI1, ATP2A3, KLF3, EHBP1L1, PSTPIP2, ARGLU1, IL13RA1, TMBIM6, SF1, FTH1, EP300, TOP1, PICALM, ARID4A, UBN1, SETX, CD14, FMNL1, GPBP1, MT-ND5, CMTM6, P2RY13, PARP8, SRSF5, RPL37, HIF1A, COX7A2, IL1RN, BRD2, JUND, CXCR1, RPS27, RPL41, RAB8B, TRIM22, FFAR2, FNDC3B, GBP1, RPL12, ABHD5, TPM4, ANKRD12, GADD45B, BAZ2B, NPC2, ARID4B, STK17B, TNFRSF1A, PGK1, ISG20, CYTIP, CHCHD2, C16orf54, LCP1, LPCAT2, SLA, STX3, UBE2L6, SSH2, TAOK3, RHOG, LMNB1, CEBPB, IGF2R, RALBP1, SERPINB1, HLA-A, TSPO, RPS8, ALOX5, PPP4C, NFE2, STK4, GBP5, PHF20L1, ACTR3, ZDHHC18, SH3GLB1, PCBP2, MT-CO1, FCER1G, MX2, MX1, CFLAR, PDLIM7, PTPRC, ATG2A, MT-CO3, TALDO1, SUB1, TNFSF13B, SHOC2, MMP25, PSMB9, LAMP2, S100A11, RPS6KA5, HYCC2, GPSM3, FNIP1, ANXA5, FKBP8, AQP9, RGS19, SF3B6, MAPK1, UQCR11, MME, ATP6V0D1, RBM23, PLXNC1, SRRM2, SERF2, ACTN1, UBE2R2, RPS3A, JUN, SELENOT, EIF2AK2, CLEC7A, LBR, NFKBIA, S1PR4, RPS18, SLC2A3, LRRK2, GNAI2, RNF130, RPL14, CHURC1, CKLF, BRI3, PECAM1, MEGF9, MT-ND2, PPP4R2, CLEC2B, SKP1, UBE2B, RASSF2, MT-CO2, XRN1, CD63, ZFYVE16, ERGIC1, USP32, NAMPT, RNF149, MYADM, AIF1, ZMAT2, COX6B1, CXCR2, VAPA, PAK2, RPLP1, LAPTM5, CDC42, WAC, IGSF6, SOD2, CASP1, ZYX, SUMO2, IFIT2, FCGR3B, NFE2L2, VMP1, RTF1, PYCARD, GTF2I, MSL1, RAB5C, COX6A1, RHOB, VPS4B, CREB5, HLA-B, PPP1R10, LTB, RPL13A, TUT7, RPL36AL, IL2RG, ELF1, ASAH1, ITGAX, CD93, BTG1, NCF1, FRAT2, SERP1, ARPC3, MTPN, ST8SIA4, JAML, OGFRL1, SMAP2, OSTF1, FCGR2A, HBB, STEAP4, DDX3Y, NCOA1, RASSF3, FBXL18, DDX60L, SRP14, EPB41, SLC11A1, WAS, TIMP1, CNPY3, TZMP1, BCL2A1, HEBP2, IFI30, ATG16L2, SP110, POMP, TNRC6B, SPI1, EVI2B, GNAI3, ADGRG3, GMFG, MIER1, CSRNP1, CHMP5, CTSS, CYSTM1, CHMP2A, TNFSF10, ATP6V0E1, ANKRD13A, SECTM1, RALB, IL17RA, RPS27A, RPL34, CD48, RIGI, ARHGAP30, MYL6, CTBS, RABAC1, DAPP1, N4BP1, YTHDC1, HMGB1, FOS, IFNAR1, MNDA, ANP32A, ACSL1, RPL19, H3-3A, TSEN34, HCLS1, GNAS, SIRPB1, BIN2, RNF13, GPCPD1, TPR, CAPZA1, RAB5IF, EIF1, PLEK, PIK3CD, NUP214, YPEL5, FLOT2, JPT1, CDC42SE2, SIPA1L1, ADAM17, HLA-E, C5AR1, RAB11FIP1, SLC43A2, JAK1, CCNDBP1, GLRX, CIRSR, PI3, IFRD1, MARCKS, TXN, RPL39, MT-ND3, PTEN, H2AZ1, LILRB3, LILRA2, RNF24, IL1R2, CHD1, PROK2, BOD1L1, PSAP, ARPC5, TMEM50A, CAPZA2, SNRK, CD46, CAST, CASP4, VIM, H2BC21, ARHGAP9, GCA, ARHGEF40, GOLGB1, PRKAR1A, MORF4L1, COQ7, UBA52, NINJ1, SHKBP1, AGTPBP1, PILRA, GRB2, SELPLG, ETF1, BLTP1, CORO1A, PNRC1, PNISR, MCL1, SAP18, MYL12B, FPR1, PTP4A2, NDUFB3, PCBP1, S100A6, KDM2A, HRH2, TIMP2, LACTB, DDX17, FPR2, UBR2, CSF3R, ARHGAP25, RARA, ITGB2, RPS19, RXRA, IER2, PABPC1, SELENOK, ARL6IP5, IQGAP1, DOCK5, PHF21A, MYL12A, SCAF11, PSENEN, TMEM167A, RAD21, TUBA1A, CD55, BCL6, HMGB2, MAPK14, RTN3, TMEM154, SHISA5, FBXL5, EVI2A, FTL, RAC1, MXD1, SRGN, FCGR3A, MSN, KDM6B, RPL24, LYSMD2, PNPLA8, PLCG2, NMI, UBB, ACTN4, ZFP36L2, RSRP1, RPL30, PARP14, APOBR, CNN2, ATP6V1B2, UBL5, PHACTR1, ATP6V0B, LYN, CCDC88B, OAZ2, RPS13, PTGS2, STK17A, CR1, LASP1, TMEM123, CLIC1, LYZ, PCNX1, RPS24, NRDC, PPT1, SMG1, GAPDH, C6orf62, NIPBL, HSBP1, HLA-F, MT-ND4, SDCBP, TNFRSF1B, PRELID1, ECE1, TMBIM4, CD164, STX10, CCR1, NFIL3, NRBF2, CEBPD, STAT3, SAT1, SON, MT-CYB, RPL18A, PPP1R12A, PFN1, SORL1, TNFAIP6, ABTB1, CMTM2, RPS3, MIDN, KIAA0040, PGGHG, LAMP1, GNB1, ARLN, SOCS3, COX5B, ATP2B1, TMEM59, AKAP13, ATP5MG, RPL10, RBM39, RICTOR, EEF1A1, CREBRF, IL4R, RPS7, PRKCB, ISG15, ATP5F1E, CHMP1B, OAZ1, HNRNPA3, RPL13, TRIR, RPS15A, S100A8, RPS25, SRRM1, LIMK2, CHMP2B, LST1, ALPL, HSD17B11, DCP2, IQSEC1, RSRC2, DDX3X, SEMA4D, TDP2, MYO9B, CCNL1, RPS6KA1, IFITM2, LAMTOR4, JMJD1C, TXNIP, APBB1IP, ICAM1, SLC16A3, PREX1, PKN2, STAT1, DDX5, HCK, NDUFB1, SF3B2, ARHGDIB, RAB31, CNBP, SP100, MSRB1, TAP1, UBE2D1, CPEB4, COTL1, PTPN12, RPS16, SPOPL, RIT1, RNF213, SARAF, ETS2, TNFAIP3, RAP1B, RB1CC1, SGK1, VASP, SSU72, ATG12, SH3BP2, ADGRE2, TMA7, SVIL, FGL2, MAP4K4, RPS29, RASSF5, SF3B1, VSIR, TYMP, RPS26, NUMB, ZNF292, USP10, SLCO3A1, DEK, S100A12, TPT1, SKAP2, ACTB, QKI, RPL6, CTSC, FGR, NIBAN1, MKNK2, FGD3, REL, RAB10, PARP9, LPAR2, WSB1, SERINC1, TYROBP, TLE3, CREBBP, STX11, ATP6V1G1, GLIPR2, PTAFR, CYRIB, STAG2, SMCHD1, TKT, WDR26, KLF6, CD74, IRF1, UBC, MOB1A, HERPUD1, CCNI, EPSTI1, HAPSTR1, PSMB8, PAPOLA, RPL21, DHRS7, TREM1, RPS11, MYO1F, MYH9, CST7, APOBEC3A, APLP2, CYLD, BZW1, LYST, RGS18, BCLAF1, LILRA5, OSBPL8, KMT2E, MAP1LC3B, DAZAP2, RTN4, HNRNPK, YPEL3, FOSB, JAK3, FAS, HSPA5, PAG1, NCF4, SCLT1, GNB2, RAF1, TANK, IFITM3, AFF4, MT-ND1, SQSTM1, UBE2D3, UBE2J1, GNG5, ALOX5AP, CPQ, WDFY3, VAMP2, ARPC1B, TRA2A, TMSB10, PXN, ADAM8, FCGRT, RPL7A, PRR13, PGS1, ARPC2, SPAG9, CHD4, H2AC6, PRRC2C, FOSL2, ARHGAP45, PLP2, PPP1R15B, CXCL8, DOCK8, PJA2, MT-ND4L, RPS6, ITSN2, FLOT1, PTPRE, MAFF, CELF2, RBMS1, TGFB1, LCP2, GLT1D1, CYBA, CYP4F3, TAGLN2, SENP6, LRP10, EIF5, JUNB, NAIP, TRMT112, SUPT4H1, CDC42EP3, CDV3, ARHGAP26
Column: EMS152526-supplement-Supplementary_Tables.xlsx-Table_S39-Unnamed_40
Caption: of PB or BM samples from control subjects and age-matched individuals undergoing G-CSF treatment (**Supplementary Tables 1-6**)

Paper: PMC7615267 (part 6 of 7)
